Source: Rummagene, which extracts columns of genes from supplementary tables. Genes are given as human symbols even where the study used another organism, and not in the table's order.

Genes (8): SYCE1 TEX101 PRSS54 SYCP1 ACTB GAPDH DMRTC2 ADAD1
Column: pone.0339460.s001.xls-Results-Target_Name; pone.0339460.s002.xls-Results-Target_Name; pone.0339460.s003.xls-Results-Target_Name

Paper: PMC12714251
